Paper: PMC10036372
Gene lists read by software from the paper's tables and supplementary files (Rummagene). Names were converted to human gene symbols, whatever the organism studied; row order is not kept.

Column: Table_2.xlsx-Sheet1-gene
Caption: CRRGs, of which 102 were down-regulated and 271 were up-regulated in HNSCC tissues ( **Supplementary Table 2**)  Differential expression analysis of CRRGs in HNSCC and normal tissues  Click here for additional data file
Genes (373): TBL1XR1, NR4A1, ACTL6A, PSMD11, RBP1, USP2, NPSR1, SLC25A17, MANBA, TUBB3, PKM, DIO1, HCRTR2, ABCC1, CCT5, GPT2, ICAM1, ACHE, RGS20, PLIN1, NOCT, ADRA2C, PDK1, HSPG2, NPY5R, TRPV6, LPL, DDIT3, TYMS, TIPIN, PML, STX1A, CPNE8, RPS6KA1, RASD1, ELF3, BAG2, STXBP1, CCL4, LDHA, CLSPN, FN1, MMP2, IL1A, TCAP, SMC4, CACNA1C, RAD21, DHCR7, PDIA6, CIDEC, LEPR, MED10, YWHAH, PRKAR1B, CCNE1, RORC, EPO, CHEK1, OPRM1, GPD1, GAST, AFP, GRP, H1-5, IGFBP7, IL1B, AR, OXT, IL1RN, MED30, MCM4, GNB3, CACNA1A, TDO2, MPO, PIWIL1, RPS17, FGF8, CALB1, PARP1, MYF6, PPM1L, TGFB1, CYP3A5, NTM, ACLY, SEM1, DEFB1, RELB, IGF1R, MTA1, ADCY3, PDC, CYP1A2, VEGFA, SLC2A1, TRAF2, GMPS, KCTD8, DLK1, EPHB2, CDK5R1, H2BC11, NAALADL2, AGT, ADRB3, ADORA2A, NOX4, TAGLN2, TXNDC2, GNRH1, MMP9, EIF4EBP1, MITF, SLC6A3, HELZ2, MCM5, BRMS1, GNAI1, ADAR, REN, NME2, EZH2, CPNE9, EXOSC2, SERPINE1, PSME2, RAD9A, HELLS, GGT1, RUVBL1, ATP10B, B4GALT2, GPT, PRKCA, PLK4, ODC1, CAVIN3, MCM7, IRF4, FLNA, ELANE, ADH4, FLNC, LRRC4C, PDK4, FBXL6, TFRC, SPTSSB, ATOH7, AADAC, DTL, AANAT, MT3, TUBA1B, DSCAM, TF, AHR, PPARGC1A, TERT, ACKR1, CHEK2, RRAS2, AHRR, FOXP3, NR1H4, RBL1, MT1A, IFNA1, HDAC10, PLEC, WDR5, CCT6A, PPP1R3C, ERC2, KCNH4, PSMD2, NGF, KIF11, FBP2, MT1F, DRD2, GPRASP1, NPY2R, NASP, CRKL, MT2A, KRT17, MCM3, HTR2C, CSN2, TH, ADA, ENO2, LDHB, BRINP1, SULT2B1, YIF1A, BMAL1, LDHC, VIPR2, SUV39H1, GLYATL1, FABP7, VIP, SLC3A2, GABBR1, ABCC4, TANC2, BRCA2, RND1, HPRT1, DRD4, TRPA1, SMC2, CCT2, KDM1A, SKP2, SLC6A2, CDKN3, FOSB, PCNA, MAGEL2, CDKN2A, NR3C2, MSH6, EGFR, MYRIP, ID3, TCN1, IL2RA, CBLB, TOPBP1, ETS1, HSP90B1, NME1, ACACB, CAD, KMO, ITPR3, ANKS1B, KLF15, GPR50, G6PD, PROK2, TNF, PAX6, PIK3R2, CDC25A, HTR1B, PRKDC, TRPV1, ESR2, CA6, PRKN, KCNC2, HLF, CXCL8, GFRA1, CCNA2, EXOSC4, SPSB4, SLC16A1, CYP21A2, BAX, CALR, SCN8A, ALPP, TIMELESS, PNOC, ST3GAL3, HSPD1, NFKB2, RPN1, IGFBP1, PTPRD, CSNK1E, SLC5A1, AGRP, DNAJC2, CYP2E1, HAS3, GPR176, PTGDR, CYP2D6, HNF4A, TAC1, FHIT, TMPO, PTGS2, PPARG, SPARC, EGR1, GNB4, ACTN1, TUBB, RYR2, CDK2, PLP1, ADIPOQ, HIF1A, ITGB1, HTR7, SIRPA, RBP4, LDHD, APP, TOP2A, ADH7, GALNS, EGF, IFNG, CYP11A1, PTPRT, ECE1, CYP3A4, CLEC1B, ATF5, ELF5, FOS, RAD1, RPE65, CDK1, CDH13, PLCB4, GFPT2, CEBPE, FBXO5, CDK6, EIF4A1, TWIST1, GJA1, PTPDC1, SMARCD1, NOS1, SLC6A4, MMP3, SMARCD3, CREB3L3, PPAT, EEF1A2, PRKCG, SULT1A3, EXOSC3, USF1, H2BC15, PLAU, PRNP, EIF3B, FADS1, AFF2, DUSP6, CBX3, AQP3, CCL2, ATIC, SORCS1, ID4, ADCY10, CYP2A6, BGLAP, PRKAA2, CAVIN2, CLDN1, SLC22A1, ABCC2, CKAP4, PAICS, UCP3, HSF1, KAT2B, GCK

Column: Table_1.xlsx-Sheet1-Gene_Symbol
Caption: the microarray expression data. We obtained Circadian rhythm-associated 1424 genes by Genecards (https://www.genecards.org/) ( **Supplementary Table 1**)  1424 CRRGs were obtained through Genecards database  Click here for additional data file
Genes (1423): MYBBP1A, ORMDL3, CDH13, CDKN1A, CCT5, EXOC1, CASP8, SUV39H1, CYP51A1, ST3GAL1, DGKQ, VIPR2, FDFT1, PHGDH, HID1, AFP, ALPP, RNF19A, XDH, SUMO3, CCL2, PCBD1, NHERF4, NPSR1, CTPS2, STAT3, IDI1, DMAP1, DHFR, ESR1, RAPGEF3, RPL38, SULT2A1, ADRA2C, RPE65, IFNG, RBP4, EIF3B, HELLS, SLC24A3, NAT2, NMU, KHSRP, AHRR, CSNK1D, IL1A, NFE2L1, BLZF1, NDUFS3, DTL, FOXO1, AOC1, HADHA, YWHAH, PRKCD, ENO1, TMPO, NFKBIA, TDRKH, DNAJC7, PSEN2, TOPBP1, CDK5, SKP2, MTNR1A, FOS, SLC6A4, SUMO1, PLK4, UBR5, PSMD8, SLC2A2, CYP3A4, USP9X, CUL4B, MTOR, DAZAP2, GRM5, MCM7, HTR3A, CAMK2D, OLFML3, FBXL3, CUL7, ZNF207, PTPRT, RBM3, BRD4, BDNF, CRKL, SLC25A17, RGS6, EGF, PHB2, NUP88, DCAF11, CDK2, EPAS1, AVPR1B, SREBF1, AURKAIP1, EXOSC5, SREBF2, NPY5R, FLNC, PRL, DDOST, FBXL22, PCCA, RBP2, RPL36, ALB, XRN2, HS3ST2, ACACB, PSMD13, SCP2, ABCC2, IL2RA, MMP2, PI4KA, NOS2, SIRT1, CYP21A2, HNRNPH3, PPP2R1B, GRIN1, ZNF44, KDM2A, PTPRD, KISS1, PPP2R2D, SCT, AR, MMADHC, GRM7, ATM, COP1, USP30, ELF3, PRKD1, ATP5F1D, CYP19A1, PEMT, SIAH2, PELI2, NPM1, TIMP1, ADIPOQ, DLGAP1, DIO1, CYP2A6, RHNO1, KCNH7, PLP1, EPO, MT3, GNAS, IGFBP7, YWHAZ, LMAN1, GDF15, TPH2, NR3C1, CYP7B1, ADORA2A, TUFM, EPB41, MEIS1, RPS6KB1, INSL6, USP46, GNRH1, CUL3, RUVBL1, LOC102724428, GCH1, CACNA1A, ARL4A, H2BC11, GRIN2B, RBP1, EIF4A2, BACE1, DUSP4, SLC12A2, GIP, PNPLA3, IDH1, LDHB, PPARG, ZNF174, ADD1, RPS4X, ZBTB17, RAP1GAP, RARA, STX1A, AMBRA1, PSMA4, MEN1, GSK3B, PPARA, PGK1, CD63, PRKAR2B, SMC3, RB1, MDM2, CALB1, IL1B, HNRNPL, STAG2, MAPK8, SPTSSB, BACH1, SLC5A1, ANKS1B, MYOD1, MAT2A, PRNP, FKBP5, DDB2, MAP4, CYP7A1, ENO2, UBE2N, CYP2C8, MPO, TUBB3, SCYL2, SCYL1, RBPMS, PRKCA, ARF1, MTHFD1, MYRIP, PPP1R3C, TSPO, AADAC, GPT2, ALDH2, FERD3L, DHX29, CSNK2B, ACBD3, NQO2, CDC25A, CSMD1, VRK2, ACTL6A, ADCYAP1R1, RARS1, ADCY10, CDK1, GARS1, TYMS, PSMD2, HSF1, NONO, APC, TAC3, MAPK1, KDM2B, MRGPRX1, KDM5A, SLC27A1, PTS, NRARP, CHEK1, PKLR, FLNA, GFAP, ITGB1, KDM8, SLC6A3, MAPK14, RBCK1, NMNAT1, VAPB, PURA, ALDH9A1, SLC41A1, ACKR1, NXN, HTR1A, HSD11B1, TRIP12, POU1F1, NGFR, GHRL, GCK, CSNK1G2, IGF1R, KRT17, RND3, P2RX7, UCP1, APOA1, FABP7, UBA52, CCL4, PPP1CB, UBC, ACSF3, HNRNPA2B1, RPL4, MED9, CBL, DPYD, S100G, ADIPOR2, IARS1, NCOA1, NME2, DNM1L, SELE, LEPR, EZH2, ABCC3, ENY2, XRCC5, STBD1, TGFB1, DDC, PPP2CB, SLC10A2, SMARCD3, ERI1, PRKG1, DSCAM, AANAT, CEBPA, VAMP2, KAT8, MAP2K7, COPS6, RAB5B, SPSB4, KAT5, SFPQ, OR10R2, PPM1L, CLTC, RRH, DDAH1, DUSP6, LPL, ERN1, TRIM28, PSMD1, F7, SIK1, GNRHR, MTMR6, RAD18, FBXL12, RPS19, RPS6, NOS3, HNRNPA0, GPRASP1, NMS, CEBPG, COMT, GUSB, FOXP3, ALDOA, AKT1, KMT2A, FBXL14, REN, COX7B, PKM, ATF1, ACADS, AHR, GBA2, CYP11B2, SLC9A3, PSMD3, TIPIN, PDK4, SDHD, TWIST1, ADRA2A, NR2F6, ATIC, ADSL, CPNE9, ADA, CCKBR, IRS1, MEF2A, NECTIN1, PRKCB, HCRTR2, MED30, TOP1, PABPC3, RAB1A, ATF5, SYVN1, THRAP3, HEBP2, ATRIP, TRPV5, ABCB7, CSE1L, CD180, TRPV6, CCND1, PTGS2, KRT6A, AGRP, ADARB1, ENHO, LY96, CELF2, GBA1, HPGDS, CSN2, CTPS1, MED10, HMOX2, THBS1, FBXL6, ROCK1, TKT, DEFB1, ABCC4, MITF, GRP, MAGED1, DNAH8, GHSR, MATR3, ATP5F1A, FBXW11, HIKESHI, GPR176, CRY1, HSP90AB1, PNMT, COPS8, DDX17, PDE12, CCT2, ARRB1, EGFR, RING1, POPDC1, EEF1A1, KMT2D, EIF4A1, NGF, KMO, VAMP7, PIWIL1, HNRNPH1, AHNAK, HSPA1B, DRD3, CDH1, ODC1, PROK2, GABBR1, CYP2C19, CD47, CCAR2, UBE2K, RASSF8, HSP90AA1, TEF, BRF1, G6PC1, HCRTR1, NUDT12, CYP2E1, USP7, NCOA4, TAF1, CAVIN3, FBXO5, PPP2CA, CDK6, DHX15, PSMC5, GPR50, UCHL5, GNB2, PVALB, HNRNPK, SMAD3, NEUROD1, ADRB1, NFKB2, ID2, ICAM1, ASMT, MCM4, MDH2, CHEK2, GAPVD1, FBXO22, SHBG, KPNB1, RPS14, SLC22A1, EYA1, UCP3, KITLG, NR1H3, TXNDC2, SULT1A3, CCT6A, CRY2, TPT1, PPP1CC, EIF4EBP1, FOSL2, GAPDH, ATOH7, GLDC, TOP2A, FANCL, IMMT, PPP2R1A, HLA-DMA, HNRNPA3, CAVIN2, GALNS, DIO3, HSD17B4, GSTP1, AHCY, C1QBP, VIP, H2BC12L, SDHA, CHI3L1, MAT1A, LRRC4C, HMGN2, XRCC6, AGT, SMC1A, NR4A1, GH1, MCCC2, SPR, NEFH, RHBDD1, MARS1, AFF2, INTS7, LDHA, FABP4, CSNK1A1, IFNA1, CREB1, TPTEP2-CSNK1E, CBLB, CRTC1, RRBP1, MYF6, H3-3B, SRM, H2AC6, PRKAR1A, SNRNP200, AKAP8, SERPINA7, SMC2, UBA1, ERC2, DDX3Y, CLDN1, SLC46A1, GRIK1, RRAS2, HNRNPF, BRMS1, NME1, USP11, RELB, EXOSC2, JUND, CYP8B1, SIM1, NKX2-1, FBP2, AQP3, ENPP2, CDC34, RPA1, VWF, SERINC1, WAPL, FGF21, TRIM24, PSMD12, HAT1, ATP1A3, PAICS, HBA2, HCRT, GJA1, DCTPP1, PSMD11, DIO2, OBI1, YTHDF2, TFEB, SLC25A10, METTL3, PANK2, SF3A3, PPP2R5E, YTHDC1, DCAF8, XPA, PPP5C, LDHC, NOCT, NCAM1, LEMD3, MAOA, UBE2O, CALB2, HDC, PTPN13, SLC16A1, ARID1A, CIDEC, PPAT, RELA, COX11, OPRL1, SRPRB, NRIP1, HELZ2, CYP1A2, ATF7, UCP2, ADRB3, CYP1B1, HNRNPM, EGR3, NASP, HLF, NR1D1, RPS6KA1, ID1, CTXN3, ATF2, POMC, RAD21, MAP2K5, ADCY1, BMAL2, ADH4, IKBKB, RANBP2, HSD17B10, EPRS1, BAG2, YIF1A, GCG, ACER2, ZPBP2, ACTB, SIRT6, CEBPB, VEGFA, USP38, SORCS1, QTMAN, NCOA2, SPRY2, ATP1A1, NR1D2, ALDH6A1, ST3GAL4, GNA11, ADCY5, HCN2, CRHR1, YWHAQ, AZIN1, NES, DCLK1, SLC2A3, SNAI1, DLK1, MT1F, PRKN, PBRM1, PDE6B, CPS1, NR1I3, KCNQ1, MEF2D, CUL4A, TGFB2, HSPA5, RPSA, GNAQ, HADHB, CAD, CTBP2, CXCL8, NR5A2, MMP9, EZR, NR1H2, NAGLU, GRM1, CSNK1A1L, DNAJA1, AKR1B1, SEM1, CSNK2A1, TPO, PTBP1, DDX20, WDR77, MAOB, RBL1, BOK, SRD5A1, KCNG2, ANGPTL2, PTPA, ANGPTL8, PLAT, QDPR, ADIPOR1, GSR, NCKAP1, BTG1, LBR, HNMT, MAP2K3, NCOA3, GSK3A, PDC, FFAR1, TANC2, SULT1A1, ETV6, RPN1, DRD4, ARNT2, LDHD, FDX1, CACNA1C, BATF3, PDIA6, STAR, PPOX, HMGCR, NXPH1, ZNF423, RNF40, VCP, CCK, HTR7, KCTD8, OGG1, CREBBP, HLA-DQB1, CSNK1G3, SST, GFRA1, PEPC, ITPK1, EIF4G2, FXN, UBB, TRPV1, GPI, CA6, APOB, DCAF7, GSN, TXNIP, JUN, GLUL, PRDX4, GRIN2C, NPY, CYP1A1, H2BC15, CDKN1B, FBXL8, TBL1XR1, HSPD1, LIPE, CRTC3, CES1, WDR5, PSME1, TCN1, PARP1, UGP2, HSPA1A, PLCB4, BAZ1B, RAN, CPNE8, OGT, ACACA, OPHN1, COPS2, SYP, PFKFB3, IGFBP1, SKIC8, STXBP1, OPN4, RARG, PRKD3, DCP2, XBP1, ILF3, RPS3, PPARGC1A, SMCHD1, TELO2, SLC25A5, MAX, HDAC3, DNAJC2, NFE2L2, PIGF, CEBPE, SPSB1, PRMT5, JUNB, PTEN, IRX1, ATP5MC3, RPA2, MTARC2, AK1, COQ10B, TET2, DET1, ERO1A, HBA1, IDS, CDKN2A, HSPG2, ZNF662, RPS17, PSMC4, GADD45A, ATR, PER2, ABCC1, VDAC1, TAGLN2, NTM, RALY, PRDX1, CYP11B1, CIRBP, NUP98, WEE1, FOXN3, TCP1, THRA, CCNE1, PRKACB, NCOA7, SSB, MANBA, TAB2, GRIK2, RBX1, EMD, DRD2, TERT, G6PD, KCNC2, FHIT, TUBA1B, ADAR, TIMP3, TINF2, PRKACA, GATAD2B, HBB, SYNCRIP, NEUROG1, RPS2, ITPR3, IFNB1, BAX, SOX14, JAK2, ACTN1, RORB, ID3, PRKACG, HPRT1, SERPINE1, EBF1, ASS1, EGR1, VTA1, HNRNPD, VAPA, TLK2, TP53, RUVBL2, RGS16, HAS3, NDUFA9, AGMO, SULT2B1, SDC4, S100A1, USP2, PRKAR1B, KPNA1, FN1, PABPC4, HSPA4, CDC16, SCN8A, HUS1, GNAZ, SENP1, METTL14, CHD9, SUCLA2, SUGP1, MMS19, PI4KB, PHLPP1, NPAS2, ID4, RYR2, CIPC, PSME4, ABHD14B, CRH, PEBP1, FBXL17, ENOX2, PLEC, EP300, MYC, ATP10B, KCNH4, HIF1AN, MECR, CST3, USF1, DDHD2, CHKA, NOL7, ETS1, SDC3, MAP9, HSD11B2, ANP32A, ARNT, CDK5R1, ING3, BMAL1, SMARCD1, CYP11A1, KRAS, TH, NPY2R, HSP90B1, HERC2, CLEC1B, HDAC9, UBE2I, EPHB2, H1-5, ECE1, GLYATL1, ADCY3, EEF1A2, MCM3, ABHD5, NOX4, GEMIN5, PTGDS, CHD4, PRODH, EFTUD2, MFSD2A, PROKR2, TNPO1, BMP4, PIK3C2A, SNCA, HEBP1, PTPDC1, DRD1, MCCC1, BLMH, NR3C2, CAND1, HTR2C, IL2, POF1B, PIK3R1, HNF4A, HTT, CTCF, GCKR, LRPPRC, RASD1, PPP2R2A, DARS1, FUT5, SMC4, MT1A, AKAP13, INS, INPP5D, FASN, TUBB, HTR1B, MCM5, FBXL15, MGMT, PIK3R5, TAC1, NCOA6, NABP2, BAG1, TOB1, CEBPZ, SEC16A, PCCB, TLR4, MYCBP2, NR1I2, CDC14C, GFPT1, DDA1, DROSHA, FOSB, PSEN1, DICER1, DYNC1H1, THPO, PDE4D, TIMELESS, SLC2A1, RPL10, ZFR, CREB3L1, EEA1, CACUL1, EBP, PML, PER1, GPT, CPT1A, PRKDC, BCKDK, KRT2, GAST, EDN1, ADCYAP1, CHRM3, NPAS3, CREM, ESRRB, TBL3, NUDT3, CCNA2, ABCB1, CIART, CRTC2, NAALADL2, IRF4, MAPK10, SPCS3, MTA1, CLSPN, BRWD1, MSH6, GGT7, BTRC, THBD, NCOR2, CDKN3, DDB1, CAMK1, FDXR, RAB27A, KMT5B, CNP, GGT1, CSF1, GUCA2B, FGF8, PLAU, INTS2, PSMC3, COPA, RBM4, BRCA2, PTGR2, MECP2, DOCK4, GC, IMPDH2, CLDN5, HK1, CARM1, HIF1A, MAPK9, HES1, SUV39H2, NR1H4, MC3R, PAX6, SLC6A2, BSX, BRINP1, CAMK2G, G6PC2, PTCH1, MMP3, RACK1, DHCR7, TF, OSBP, GNAI1, RFX4, IL4, NCOR1, GNS, SPARC, RABGEF1, HDAC2, BHLHE41, MAFK, LMNA, ADORA1, SULT1A2, MTHFR, GRIN2A, HNRNPDL, CKAP4, SEC13, BAZ1A, SP1, GLUD1, GNAI2, CCS, GATD3, PPARD, TSHB, RBM4B, TBL1X, RNF2, SCN5A, SRC, EXOSC4, ATG14, DBP, NFE2, YWHAB, TRPA1, COL9A1, HRAS, ADH7, PPP4C, PCNA, APMAP, DDIT3, ZBTB20, NR6A1, NFIL3, NFKB1, HNRNPU, CS, GFPT2, HFE, PIK3R2, HABP2, NAMPT, TDO2, PRKAA2, B4GALT2, RPL39, UBE3A, ADCY8, ATP6V0B, ATF3, USP21, PABPC1, SMN2, KRT10, YY1, NUCLEOLIN, SLC3A2, HCFC1, NOS1, EHMT2, ESR2, GNB3, RND1, RHO, TLN1, TNRC6A, OPRM1, PRKCG, LCORL, PGR, FAM50B, MIF, CCT7, HUWE1, PSMC2, GCN1, GPD1, CXXC1, ATF4, GLO1, ZNF704, KMT2C, SIN3A, MEF2C, EXOSC3, HMOX1, CSNK2A2, MT2A, CALCA, OPCML, PDK1, EEF2, ST3GAL3, PTMA, TCAP, SKP1, CTNNB1, BRMS1L, TRRAP, PRDX6, HERPUD1, LEP, TCF7L2, PFAS, APOH, CA14, SETD2, CYP3A5, CHD2, PSME2, SLC48A1, CUL1, SRRD, AVP, CBX3, TNF, SSBP1, RAD1, ALAS1, XPO1, VRK3, TGS1, TRIM35, SEC23IP, PLIN1, TBXT, YWHAE, ACE, ADRB2, MAGEC2, HDAC1, MYH14, RORA, NOTCH1, KLF10, CAPZB, RAE1, OXTR, CALR, CCT8, SERPINF2, PIK3CG, CSNK1E, FBXO31, KAT2B, ATF6, ACTN4, SETD7, IGF1, APOE, G0S2, OXT, ADK, CAT, P4HB, CGA, MCL1, ATG7, CYP17A1, HNRNPA1, NTS, HK2, PSPC1, TXN, SOD1, TPH1, KLF15, AK5, PSMB1, TAT, PFKP, MRE11, TARDBP, MTAP, RHOA, AVPR1A, SCN1A, RPL3, GMPS, MTNR1B, PNOC, CD36, EIF3E, PIWIL2, KLF9, MC4R, APP, EIF4G1, CREB3L3, GLP1R, PAH, MAGEC1, IL1RN, APOA4, RXRA, ACHE, KHDRBS1, PTGDR, PRMT1, ELF5, KIF11, CYP2D6, PROX1, PCBP1, CREB3, PASD1, PPP1CA, HNRNPH2, RPS6KA5, GNB4, FADS1, RGS20, SEPTIN7, ACLY, NR0B2, RHOD, TFRC, RAD17, HSPA8, RAD9A, INTS3, CCT4, MAPK3, ARHGDIA, HDX, CLOCK, APRT, PER3, MAGEL2, SIRPA, RORC, PDPK1, PRDX2, CP, SLC25A27, CYB5R3, TRH, MED1, OPN5, QKI, ME1, SERPINA6, PSMC6, ELANE, RAI1, TNRC6B, PSMC1, RPS27A, BAD, IL6, FBP1, CIAO2B, ANKK1, ASCL1, FBXW7, GSTM3, KDM1A, PPP2R5D, TSC2, BHLHE40, PDE4A, FBXO9, HDAC10, ANAPC7, TRAF2, IL6R, BGLAP, DUSP1, DDX3X, HMGA1, EIF2AK3
